Paper: PMC11323340
Gene lists read by software from the paper's tables and supplementary files (Rummagene). Names were converted to human gene symbols, whatever the organism studied; row order is not kept.

Column: MGG3-12-e2503.nxml-TABLE_7-Gene; MGG3-12-e2503-s001.docx-14-Gene
Genes (14): NGFR, FGF6, DUSP6, PRKCA, NGF, ERBB4, CACNA1E, RASGRP2, INSR, EGFR, CACNA1A, CACNA1C, CACNA1H, BDNF

Column: MGG3-12-e2503-s001.docx-0-Gene; MGG3-12-e2503-s001.docx-1-Genes
Genes (22): G6PC2, COL4A2, PPP2R2B, RASGRP2, EGFR, PRKCA, PKN2, ERBB4, NGFR, PIK3R1, DUSP6, CACNA1H, SYK, CACNA1A, NGF, EIF4E1B, INSR, CACNA1E, BDNF, CAMK1D, FGF6, CACNA1C
